Paper: PMC11077057
Gene lists read by software from the paper's tables and supplementary files (Rummagene). Names were converted to human gene symbols, whatever the organism studied; row order is not kept.

Column: gkae240.nxml-Table_1-Unnamed_2
Genes (12): CCNK, CDK12, CPSF1, CPSF2, CPSF3, CPSF4, CSTF1, CSTF3, FIP1L1, NUDT21, PCF11, SYMPK

Column: gkae240_supplemental_file.pdf-4-Genes
Genes (44): ANP32A, CBLL1, CCNK, CDK12, CPSF1, CPSF2, CPSF3, CPSF4, CSTF1, CSTF3, DPCD, DTWD2, EXOSC4, FANCC, FBXL17, FGFBP3, FIP1L1, FSCN1, GPR146, HABP4, HJV, HLA-DRA, ITGAE, KRTAP13-3, LBP, MBNL3, NAPA, NKTR, NUDT21, NXPH2, OSGIN1, PABPN1, PCF11, POPDC1, PPP1R10, RBMS3, RPRD1B, SRD5A3, SYMPK, SYNGR1, VIRMA, WDR33, WDR82, ZSCAN4

Column: gkae240_supplemental_file.pdf-5-EDN1
Genes (46): AMPD2, ATOH1, BAZ2A, BNIP3L, BOD1L1, CCDC174, CDH8, CHRNA7, DTL, EMC1, FANCF, FOXQ1, HERC1, HLA-DPB1, HPF1, HTRA3, IGF2BP2, INKA2, KRTAP6-2, MFSD2A, MOB1B, NCF4, OR14A2, OR5B2, PGAP3, PPARG, PPP1R15B, PPP1R36, PRP4K, PYCR3, RBPJL, RCAN2, RNF145, SAAL1, SERPINB2, SHARPIN, TACSTD2, TAFA1, TLCD4, TMEM170B, TOP1MT, TOX4, TSPO, UNC79, VIM, VSNL1

Column: gkae240_supplemental_file.pdf-6-EPM2A
Genes (45): AGER, AK7, ALDH1B1, ARX, AXIN2, CACNA2D1, CLEC3B, CLIC6, CLOCK, CORO1B, CPA6, CSF3R, CTHRC1, DOCK8, EPHX1, FHL1, GFM2, GLE1, GPN3, HAUS5, KCTD21, KIF23, METTL27, MYO1F, NOS2, OR1N2, OR52B4, PALB2, PHIP, PNMA8B, PTP4A3, RBM25, RHPN1, SEMG2, SLC33A2, SLX4IP, TECTB, TNS4, TSKS, UBXN4, WDR88, YTHDC2, ZC3H3, ZNF155, ZNF169
